Paper: PMC5573144
Gene lists read by software from the paper's tables and supplementary files (Rummagene). Names were converted to human gene symbols, whatever the organism studied; row order is not kept.

Column: pone.0180862.s001.xlsx-pathway_detail-Unnamed_1
Caption: the Affymetrix Human Gene 1.0 ST platform identified 872 transcripts that were significantly differentially expressed(**S1 File**)  Gene expression profiling and pathway analysis.Link: https://figshare.com/s/c3310e91026bb2b15e4a.(XLSX)  Click here for additional data file
Genes (152): PSPH DDIT3 CCNA1 SERPINE1 FZD7 PDGFA HSD17B7 TFDP1 ACTB DUSP3 CXCL5 SEMA5B BMPR2 EFNB2 SC5D F11R CYFIP2 TGFBR2 CXCL1 PTPRB TNFRSF10D CDC26 ITGB6 IRAK2 MAP3K8 CD40 FN1 SEMA6D TNFAIP3 CXCL8 MAP4K5 NFKBIA CALM2 CD59 MAOB TDO2 LAMA3 CD44 YWHAH TNC EPHA4 ACTN1 PPP2R1B SORT1 BIRC3 OSMR EGFR CLDN2 CFI SQLE CFH DHCR7 BDNF CLCF1 XIAP CLDN1 CDC25C FGFR3 IL1R2 WNT5B SEMA3C PLAUR MYL9 IL1RAP SDC3 IL6ST LIFR IL4I1 COL6A3 PIK3CA CXCL3 TNFRSF9 SDC4 RPS6KA3 F3 SMAD3 ULBP2 NTRK3 CALM3 ID4 MKNK2 ICAM1 EPHB1 LAMB3 CASP1 ACAT2 THBS1 SNAI2 TNF MEF2D MAP3K14 ITGB8 DUSP6 CD55 IL6 RASA1 CDK7 KYNU LY96 STAT1 CALM1 SERPINA1 C3 IFNAR2 INHBA FZR1 CCNE2 MMP1 MICA HSPA8 VAV3 COL6A1 IL20RB KLRC2 IL11 MYLK FGFR2 CFLAR CSF2 CASP10 NRAS CDKN1C TNFRSF21 SEMA6A KITLG GLI2 CXCL2 MAP2K6 CCL2 MAGED1 MAOA DUSP9 KMO LSS SOCS2 RAET1G KLRC1 WARS1 E2F5 MAPK6 TFDP2 INHBB SOS2 CTH SHMT2 SEMA3F PSAT1 LMO7 CTNNB1 CCL20 CXCR4 RAET1L

Column: pone.0180862.s001.xlsx-biological_process_detail-Unnamed_1
Genes (252): IL6ST DSCAML1 MMP7 ADGRV1 TCF4 YWHAH BIRC3 CDC25C CD24 ZMIZ2 NMU KLF3 DCBLD2 MMP1 FGFR3 CTNNB1 ALOX5AP FZR1 TAF1A CDKN1C COL6A3 KITLG JAZF1 COL13A1 ENPEP BMPR2 EIF4G2 TPST2 DUSP9 KRT15 ARID5B CTSS CD59 AARS1 ITGB3BP F11R SCG5 BCL2L11 IRAK2 CDH13 CXCL2 EGFR RASA1 GDF15 INHBB ID4 SERPINH1 CCL20 ANXA3 PLCE1 FEZ1 PTGFR IL6 CHST2 NT5E BDNF CCL2 CCN2 UBE2D1 MKNK2 STAT1 BCL2A1 DDAH1 THBS1 RO60 FABP6 PTPRD HOXA4 MYLK ASNS EFNB2 LIFR EDN1 AKR1B1 CDK7 UBE2N DDIT3 TFDP1 SESN1 LY96 ENPP1 SRPK1 OSTF1 TGM2 IFNAR2 KPNA3 CHD2 CYFIP2 CXCL1 GOLT1B SETMAR CAP2 GALNT7 AKR1C1 NFE2L3 ADAM9 CFHR1 SNN TNFAIP6 SGK3 SERP1 ZHX2 STRADB CEBPB TNFAIP3 ADAM12 PTX3 SFPQ IL1RAP LPXN NUSAP1 DNMT3A UTRN HBEGF MTSS1 KLF9 SGK1 GYPC DUSP3 PPP2R3A RPS6KA3 PTPRB HMGCR PIGS EIF2S3 KLRC2 AKAP12 RHOB CYP4F11 FBXW2 IL11 MEX3B CXCR4 ISG20 MAPK6 APBB2 KLRC1 CHST9 SMAD3 HMGA1 CALM3 MAFF SOCS2 GALNT1 LAMB3 EPHB1 SOD2 SPARC NRP2 TNFRSF10D PLAUR FADS1 INHBA PTPN13 HFE NTRK3 CDS1 MAP3K8 HOXA11 PDZK1 OSMR XIAP CLASP2 NDN DAB2 ADAMTS5 ACTN1 TRAF3IP2 ELL2 TPD52L1 ADGRG1 SERPINE1 PNMA1 EGR1 IFRD1 INSIG1 E2F6 PMAIP1 PILRA GLRB GALNT2 CASP10 IER3 RPL31 STC1 EPHA4 RNF144B WARS1 HOXA10 GPR68 CASP1 PDGFA DUSP6 RPA3 TGFBR2 IKBIP ROR1 PER1 MEF2D PRMT2 GUCY1A1 CNR1 PXK MAGED1 MICA UBE2H CLEC2D SRGN LAMA3 GCNT2 ITPK1 COPS3 CXCL8 STC2 C3 SHB CD40 LSM5 MAP4K5 LDLR LRRFIP1 P4HB NFKBIA DPYSL3 FABP1 TNF STOM FOSL1 AOPEP SAA1 BIK GABBR1 PRKAA2 NOTCH2 GAA PLOD2 PTPRG MAP2K6 CFLAR GLI2 ZBTB18 EVI5 SNAI2 VAV3 UBTF CXCL5 AFF4 TNFRSF9 TRPV1 VCAN CLCF1 TPD52

Column: pone.0180862.s001.xlsx-cellular_component_detail-Unnamed_1
Genes (277): GALNT4 GDF15 LAMA3 MAOB CXCL1 DNMT3A IL6 STOM AARS1 KRT15 CA12 RHOB ELL2 CYFIP2 CPE PTGFR RNF144B COL13A1 EPHB1 LSM5 ITGB3BP CRY1 HMGCR ACTB GCNT2 LAMP2 FABP6 SRGN PCK2 TSPAN13 SERPINA1 SLC26A2 ISG20 PTX3 GJB2 CDH13 IL6ST SLC1A4 STEAP1 CXCL8 DUSP6 IL1RAP TPD52L1 PTGES LRRFIP1 UBE2N ZBTB18 SESN1 PMAIP1 CD55 PCGF5 FGFR2 HAX1 TUBE1 CDKN1C DAB2 IRAK2 HMGA1 FZD7 KIF1B RAB3IP TRAK2 PLAUR IDH1 ADGRL2 KLHL27 SLC4A4 PLIN2 CFH KPNA3 HSPA8 LMO7 KLRC1 SLC11A2 SEMA3F ADGRV1 CLASP2 GPR137B ACTN1 BAMBI EPHA4 EGFR FZR1 FPGT CXCR4 PIGR BCL2L11 RECK PXK HBEGF GYPC PDLIM5 FHL2 PIGS LDLR PACSIN2 IDS ARL1 CNR1 TOMM22 CA2 PLCE1 CARS1 TNPO1 INHBB PCDH7 EFEMP1 CXCL2 CFHR1 SEC23A NANOS1 CLDN12 PAFAH1B2 PGRMC2 MAGED1 GOLT1B GUCY1A1 CEMIP2 ACAT2 CD24 ENPEP ADGRG1 NFKBIA BIRC3 CNN2 CD40 CCNA1 OSMR JAZF1 XIAP GPC6 CXCL3 SERPINH1 TPST2 RPA3 MMP7 LPIN1 FARP1 SLC7A11 COXFA4L3 PTPRB EGR1 UTRN CTNNB1 CALCOCO2 TNFAIP3 STAT1 SLC22A4 COPS3 NT5E EPCAM IFNAR2 VCAN F3 NCOA1 CDK7 TMEM187 CCN2 DCBLD2 CEBPB ANXA3 TUBB HABP2 MRPS16 EDN1 ADAM12 GABBR1 CLDN1 DHCR7 PRSS23 SRPK1 MAP3K7CL ADAMTS5 TCF4 PTPRD NRP2 COL6A3 HMGCS1 DSCAML1 CEPT1 CDC26 ARG2 TRIM2 CP CRISPLD2 APP IKBIP ROR1 MALL AKR1C1 RO60 TGFBR2 TNFRSF9 ASNS CCL2 SEC23IP INHBA F11R TNF FGFR3 RASA3 KLHL4 CHST2 DUSP9 PRMT2 P4HB ITGB6 AKR1B1 CD59 EIF4E ALDH1A1 PTPRS EIF4G2 ICAM1 FOSL1 ERO1B SNAI2 YWHAH HS3ST1 TPBG KHDRBS3 NTRK3 LIFR LY96 MTSS1 CLDN2 GLRX LCP1 GPR68 ITGB8 ZHX2 KLRC2 ZMIZ2 PRG2 SURF4 CLEC2D NOTCH2 ARL4C MYL9 ENPP1 CCL20 IDI1 SLC35B4 APBB2 B4GALT1 ATP1B1 PPP2R3A PNMA1 SMAD3 LGALS8 FN1 CALM3 SERP1 PSME2 AKAP12 SOD2 ADAM9 TRPV1 HFE MTHFD2 STRADB TPD52 TNFAIP2 MAP4K5 MAP3K8 EFNB2 PLOD2 SHMT2 BMPR2 PNPLA3 GBA2 WARS1 SPTBN1 ECE1 UBTF PTPRG SCG5

Column: pone.0180862.s001.xlsx-molecular_function_detail-Unnamed_1
Genes (189): CLDN12 TOMM22 PIK3CA GALNT7 SC5D CASP10 DUSP6 PTGFR DUSP3 ACTN1 SPTBN1 FGFR3 COL13A1 CD40 AKAP12 STRADB NT5E CSF2 CDS1 SGK1 KLF9 TNF ISG20 PSPH FZR1 TFDP1 DICER1 OSMR CXCR4 PTPRD MAPK6 CLCF1 PBK VAV3 CD24 CLEC2D MAP2K6 GFRA1 CASP1 ARID5B MYLK EDN1 INHBA ETV5 STC1 PLOD2 CRY1 HBEGF CNN2 NMU ADAMTS5 ICAM1 SERPINA6 B4GALT1 FADS1 RASA3 CEPT1 TPD52 FOSL1 SERPINH1 CHD2 PNPLA3 ALS2CL PRG2 SGK3 ADGRL2 SAA1 SOD2 TCF4 LIFR RASA1 IL6ST ADAM9 TNFRSF10D CXCL5 STC2 PXK PTPRB CCL2 CLEC4E MAP4K5 IRAK2 OSTF1 CXCL2 RPA3 ALDH1A1 RLF CXCL3 KITLG IDS AFF4 TDO2 PLCE1 MTHFD2 KMO TNFRSF9 MAP3K8 USP53 RPS6KA3 SERPINE1 EDIL3 EFNB2 SMAD3 PDLIM5 AKR1C1 GABBR1 CDK7 NFE2L3 CCL20 RECK VCAN PTPRS GLRX CP MTSS1 ARL1 HIVEP2 KLHL27 GDF15 CNR1 GCNT2 C3 GALNT1 CLDN1 TNFAIP6 TUBB IDH1 PTPRG TGFBR2 ROR1 APP SOX4 CXCL8 EGFR HMGA1 MAOB FZD7 ADGRG1 YWHAH SRPK1 PPP2R3A CDKN1C P4HB CXCL1 INHBB KLRC1 STAT1 ZBTB18 ARSJ TXNRD1 PGRMC2 TJP2 MKNK2 LY96 HABP2 DNMT3A TPD52L1 ZHX2 GALNT2 PLAGL2 THBS1 KLRC2 AKR1C2 LDLR PLAUR NRP2 CLDN2 HSD17B7 XIAP DHCR7 SOCS2 ABCC9 ZNF239 EGR1 SCG5 AKR1B1 GLI2 DSCAML1 ALOX5AP FARP1 BDNF GUCY1A1 CAMK2N1 PDE7A GALNT4 LGALS8 NFKBIA IFNAR2 PRMT2
